Source: Rummagene, which extracts columns of genes from supplementary tables. Genes are given as human symbols even where the study used another organism, and not in the table's order.

Genes (5): MME, BCL6, BCL2, FCER2, CD5
Column: 12308_2015_Article_259.nxml--Antigen
Caption: to heat-mediated antigen retrieval. Specific retrieval procedures for each antigen are indicated in Table **1**  Overview of antibodiesBCL2BCL6CD5CD10CD20CD23CD79aCyclin D1Ki-67

Paper: PMC4764621
